Paper: PMC11094004
Gene lists read by software from the paper's tables and supplementary files (Rummagene). Names were converted to human gene symbols, whatever the organism studied; row order is not kept.

Column: 41598_2024_60765_MOESM4_ESM.docx-0-Target_gene
Genes (13): ACTA2, RYR2, NANOG, MYH6, PECAM1, MYH7, LIN28A, MYL7, CDH5, MYL2, COL1A1, TNNT2, GAPDH
